Paper: PMC11807167
Gene lists read by software from the paper's tables and supplementary files (Rummagene). Names were converted to human gene symbols, whatever the organism studied; row order is not kept.

Column: 41698_2025_803_MOESM1_ESM.docx-5-Genes_with_differential_increased_expression_in_p53abnl_tumors
Genes (91): ACSL3, ADH1A, ALK, ARG1, AURKB, BIRC5, BLM, BRIP1, CASP3, CCNA2, CCNB2, CCR2, CD19, CD40LG, CDC20, CDCA5, CDCP1, CDK1, CDK2, CENPA, CHD8, CLSPN, CXCR6, CYFIP1, E2F2, EHHADH, EME1, FASTKD4, FCRL2, FGFR2, FGFR3, FLT3, FOXM1, FOXP3, GPT, GSR, GTSE1, H2AX, IDH1, IFNA1, IL9R, IRF4, ITPR3, KIF20A, KIF23, KIF2C, KIR2DL3, KIR2DS4, KIR3DL1, KIR3DL2, KPNA2, LAMC2, LAMTOR5, LTA, MALL, MAPK3, MKI67, MLANA, MS4A1, MYBL2, NANOG, NCK1, NCR1, NFAM1, NOS2, NT5E, PARP2, PBRM1, PIK3CB, PIK3R4, PKM, POU5F1, RIMKLB, RRAGC, SIGLEC5, SKP2, SLPI, SOCS1, SOX2, SPHK2, STAT3, TERT, TFDP1, TLR3, TNFSF13B, TNFSF8, TPX2, TSPAN1, UGDH, WASF2, WWTR1
